Paper: PMC6896237
Gene lists read by software from the paper's tables and supplementary files (Rummagene). Names were converted to human gene symbols, whatever the organism studied; row order is not kept.

Column: CPT-106-1353-s001.docx-3-Gene
Caption: and one individual was excluded as a population outlier after principal component analysis ( **Figure S1**)  Supplementary Material: Tables and Figures  Click here for additional data file
Genes (13): ADTRP, ALK, CSPG4, ERCC1, EVC2, KIAA1328, KPNB1, LCOR, RNGTT, SLCO1B1, TBX21, XKR6, ZNF561

Column: CPT-106-1353-s001.docx-4-Gene
Caption: and one individual was excluded as a population outlier after principal component analysis ( **Figure S1**)  Supplementary Material: Tables and Figures  Click here for additional data file
Genes (6): ADCY2, GARRE1, PPP1R14C, ZNF257, ZNF536, ZNF676
